Paper: PMC3048368
Source: Rummagene, which extracts columns of genes from supplementary tables. Genes are given as human symbols even where the study used another organism, and not in the table's order.

Column: pgen.1002008.s013.xls-wRefs-Table_S10_Data_sources_and_brief_description_of_interactions_displayed_in_Figure_7
Caption: associated with at least one of the SWI/SNF components assayed (Figure 7, turquoise edges; **Table S10**)  Data sources and brief description of interactions displayed in Figure 7.(XLS)  Click here for additional data file
Genes (47): PBRM1, SMARCB1, SMARCA2, MED21, CARM1, ING1, SIN3A, HDAC1, XPC, USP34, KAT2B, SMARCA4, ZMYND8, PRMT5, RBBP7, HSF1, BUB1B, BANF1, RBBP4, SREBF1, UIMC1, CREBBP, ARID1A, HDAC2, ATR, EP300, AHDC1, RAD54L2, ESR1, ZBTB21, SLX4, UNK, SS18, PBXIP1, LMNA, SAP30, MSH6, ARID1B, SMARCC2, NCOA2, WNK1, NFRKB, SMARCC1, MRGBP, SMARCE1, ARID2, CBX5

Column: pgen.1002008.s013.xls-wRefs-Unnamed_1
Genes (113): H1-3, PHF10, RPA1, BRSK1, INSM1, RGS22, VIM, BRWD3, GATAD2A, DPF2, SMARCA2, ISG20, MCM2, TIA1, SMARCB1, ZNF721, WFDC1, SMARCD2, LCOR, SMARCC1, CREBBP, MAP1B, SIN3A, SYNE3, ARHGAP17, NLRP5, XPO1, WDHD1, VPS72, RELA, CLASP2, SPTBN2, CUL2, H1-8, IRAK2, INSR, SMARCC2, DDX3X, TMF1, CHD6, PELP1, HSF1, KLHL1, CENPE, DHX33, RAPGEF6, H1-2, BRD7, DPF3, SOX10, RAD50, CPSF7, FZD3, CSNK2A2, ZNF226, PTTG1, ING1, ZMYND8, EP300, SMARCA4, ELOC, NFX1, ZNF799, PLCE1, KIF4A, ZCCHC8, MRGBP, BCL7A, SMARCD1, PARP8, RAB1A, CCNB3, ZC3H12D, CATSPERT, SMARCE1, BCL7C, PBRM1, CASKIN1, ARID2, KLC1, ZC3H12C, NUF2, API5, MAP3K13, RBBP7, BAHCC1, RBBP4, KIF16B, DPF1, APLP1, NCOR1, RABGAP1, IRS2, PLCD3, SMARCD3, KPNA2, ARID1B, REXO1, PML, NSUN6, BCL7B, H3C14, BRCA1, RBMXL1, TPX2, ZMYM3, MARK4, ZNF423, RTTN, PDE4DIP, ERCC5, EGLN3, RBX1

Column: pgen.1002008.s012.xls-Proteins_identified-Unnamed_1
Caption: gel-separated and peptides were generated for analysis by mass spectrometry (See Materials and Methods; **Table S9**)  Complete lists of Ensembl gene IDs, peptides and overrepresented pathways resulting from mass spectrometry of immunoprecipitated proteins.(XLS)  Click here for additional data file
Genes (98): BRWD3, H3C14, CCNB3, NFKB2, CLASP2, FZD3, ZNF721, H1-8, CAMSAP1, ZNF226, CDCA2, ARHGAP17, INSR, YBX1, RAD50, NCAPD2, KLHL1, TIA1, SYNE3, CPSF6, BCL7B, SOX10, PDE4DIP, BUB1B, NFKB1, RTTN, NUF2, IRAK2, PLCD3, ZC3H12D, CASKIN1, ZMYM3, ZNF799, CHD6, CPSF7, DDX3X, BLMH, ZC3H12C, TPX2, TFCP2, VIM, LUZP1, RELA, PCNT, TMF1, NLRP5, NFX1, LMNA, CATSPERT, RSF1, H1-2, RAB1A, ZCCHC8, NSUN6, EGLN3, SPTBN2, ESR1, RPA1, CSNK2A2, ZHX3, BCL7C, DPF2, MARK4, API5, RAPGEF6, REXO1, ISG20, ZMYND8, YIF1B, CENPE, PLCE1, APLP1, PTTG1, MCM2, MAP3K13, KLC1, PARP8, APPL1, H1-3, MAP1B, DHX33, RGS22, ERCC5, ZMIZ1, PML, IRS2, PELP1, RBMXL1, BRSK1, SYNE1, ZNF423, NUDT21, INSM1, WFDC1, MTREX, RABGAP1, WDHD1, KIF4A
